Paper: PMC4095694
Gene lists read by software from the paper's tables and supplementary files (Rummagene). Names were converted to human gene symbols, whatever the organism studied; row order is not kept.

Column: bcr3675-S4.pdf-1-RAC1
Caption: To investigate the role of Nicastrin and Notch**4**  Additional file 4: Figure S3Anti-Nicastrin (NCST) monoclonal antibodies (mAbs) and gamma secretase inhibitors (GSIs) effect on long-term estrogen-deprived (LTED) and tamoxifen-resistant (TAM-R) cells. (A) Boyden chambers were used to determine cells migratory capacity. LTED cells were pre-incubated for 30 minutes with 50 μg/ml of mAb1/2, or 10 μM GSIPF (PF03084014) or GSIRO (RO4929097). Pre-treated cells were seeded on 6-well plates for 54 hrs, then harvested and counted. A total of 50,000 were transferred to the chamber upper compartment for 18 hrs before the insert was cut, fixed, rinsed and mounted on Mowiol-DAPI coverslips. 4X images were taken (bars represent 1,000 μm). The results are representative of two biological and two technical replicates. (B) RO4929097 has no effect on TAM-R migration activity. Cells were treated as in 2B. 10X images were taken (bars represent 400 μm) The results are representative of two biological and two technical replicates. (C, D) Cells were treated as in 2B, microRNA (mRNA) was prepared and transcript levels were determined relative to GAPDH by qRT-PCR (N = 3 independent experiments, bars show standard deviation (SD)). EMT and Notch-related genes are shown. (E) Representative western blot showing GSI RO treatment followed by NCST increase. Notch4 cleavage is increased (50 KDa) or unaffected. Total protein was normalised to Actin (N = 3 independent experiment, bars show SD)  Click here for file
Genes (5): NOTCH2, NOTCH3, CDC42, NOTCH1, NOTCH4

Column: bcr3675-S1.docx-0-PRIMER
Caption: cDNA was reverse transcribed from 2 μg RNA using Applied Biosystems technology (Invitrogen) (AB 43688**1**)  Additional file 1: Table S1Primer list  Click here for file
Genes (12): HEY1, NOTCH1, HES1, CD44, GAPDH, HES5, NOTCH2, NOTCH4, RAC1, NOTCH3, IQGAP1, CDC42
